Paper: PMC11184788
Gene lists read by software from the paper's tables and supplementary files (Rummagene). Names were converted to human gene symbols, whatever the organism studied; row order is not kept.

Column: 40164_2024_526_MOESM4_ESM.xls-MSC-EV_proteins-Unnamed_4
Genes (765): LPL AHCY METTL17 IFI44L ZNF827 PPP4R4 GSN FN1 PLOD1 CCDC89 UTRN FGA LRRC9 CAP1 PCDHGB5 SPOP CEP83 STAM SH3PXD2A ARR3 KIF17 CEP295 VNN1 KIF3B RPS24 RAB39B CEMIP2 ALDOA IGFBP6 GSTP1 TAGLN2 INTS6 C9orf43 SFTPD CUL5 IGLL5 GIT2 BAG2 CHD2 ITIH1 RPSA ITIH2 H2AX ACTN4 TPM4 RIOK2 PSMA7 RNH1 PRIM2 ZNF749 GSTZ1 BSDC1 PPP1R7 AMY1B VWA1 TRPM2 TUBB TFRC RAN PSMD12 ARHGAP1 LMNB2 COL5A3 ORM1 MYH9 SERPINA10 EEF1B2 HSPA5 PTX3 EIF4A1 MAN2B1 PPIA TRAK1 DPY19L4 TUT7 MAGI2 BCL9L GDI2 LAMA1 TMSB4X MRC2 IGF2 IGFBP2 TRIO ITIH3 DDX6 CALD1 TPM2 ENO2 HPS6 MYLK DRC2 PACSIN1 CFI COMP SERPINE1 IARS1 RCN3 ABHD12B ELMOD1 LIF PDIA3 RPL7 RPL12 SKOR2 TGFBI APOC3 KRT9 SPARC EXOC6B PIKFYVE AMBP LAMC1 TMF1 SNAP25 HMGN2 ADAMTS13 RPLP2 COL12A1 CLU MAGEB2 ZNF365 CAVIN1 AKT3 HGF IGFBP7 RELN AFP HSPB1 IQSEC2 RAB14 UBAC2 ZNF251 HGFAC UBA52 DMBT1 POSTN GAPDH ARFGAP2 ZUP1 TARBP1 CACNA2D1 ARHGDIA TCHH CYTIP FURIN DCD COL6A1 RPLP1 CALR OBSCN CSTF2 HAUS4 TTYH2 CEP162 THBS4 S1PR1 TUBA4A LTBP1 SERPINF1 NIT2 HSPA4 DNAH8 C4BPA VCAN LRIG1 YWHAB TSSK4 MYH10 AHSG ASPN PKD1L1 PSMA1 H1-3 MYO1A SPOCD1 KRT1 CLEC1B TIPARP DSG4 EEF1A1 C1QTNF3 HSP90AB1 CLEC3B KRT73 LGALS3BP DBT FKBP10 HLTF UBQLN4 NWD2 PSMC1 SLCO3A1 ARPC4 P4HB ZBTB6 AP1M2 ELAPOR2 DNAH14 PROS1 CFB CD63 PSMB5 SPG11 PPIE SMCHD1 NLRP1 SLC25A37 ITGBL1 CD44 COL2A1 TXN RPS9 APOE KRT7 AFM PGAM1 CALU AASS PRM1 RPL3 NCKAP1 TMSB10 GSX2 RPA1 BBS1 TPI1 PDZRN3 SMPD1 RPS16 EIF5A2 HSPG2 TCF20 NT5E GPI IQGAP1 TEX101 TLN2 YBX1 VIM A2M SRPX LMNA CPB1 HDHD5 EMILIN1 PPP1R3A PDIA6 VTN NLGN2 APOH PIF1 SEC23A HSPA8 GNS XRCC5 S100A6 HSPA9 SHBG SAFB ASB15 ITIH4 OTULINL C1S RPL19 TUBA1A NOS1 CLIC4 RBM39 FBLN1 POTEJ LDHA PAH C3 SORCS2 DCDC1 CD109 CCDC178 ROCK1 C4A GLO1 C8B IFT88 LRMDA GDF2 CCT3 VCL NUCB2 ATP5F1A H1-2 MFGE8 SLC22A8 MIF KPNB1 COL3A1 DNAH2 UNC13C SERPINC1 EVI5 KCNC3 TMEM131 TET1 KLHL8 CCDC7 S100A11 PSMA4 FKBP15 HSP90B1 PFN1 LAMA2 RPS19 ECT2 GRB7 SLC25A20 TALDO1 ANXA5 JADE2 ABCB6 C16orf96 CSMD3 GC MFAP4 C1R TUBAL3 MCM7 CCDC158 ZAR1L CLSTN1 DHRS1 PEBP1 TPM3 CPT2 PSMA6 FAM194C CC2D2A H2BC21 NPM1 F11 OGA FLNC TAGLN ULK4 FRZB TRPC6 ACP3 COL6A3 EPPK1 GANAB LDHB PBK CSRP1 JCHAIN GALK1 TLN1 DOK4 TNS3 BPTF ANKRD26 EVPL PSMA3 SNAI3 SCAPER RSF1 CTSD YWHAE CGAS APMAP ATP2B2 RRBP1 ZNF469 ARPC1B SACS PLTP IPO5 GPT GRB2 CMYA5 PRPH TG SPTBN4 TDRD7 CPE LRP1 BASP1 ANXA2 PARK7 MTMR7 COL4A3 PIWIL1 TF GPX3 LGALS1 YWHAZ G3BP2 CP IGHMBP2 ANXA1 GARS1 CDC23 BMX ANKRD36C FGG SPATA9 TTN LTBP2 IGF2R RPS3 PYGL EEF1G TTR HNRNPH1 FSTL1 MYH11 KLF11 PDE10A HSPA2 KCNB1 EZR PSMB4 MGAT5B MAP3K15 HTRA1 KIF5B TKT C6 SS18L2 CLIC1 RAB12 SSB SH3TC2 SEPTIN2 MARCKS CCDC150 MASP1 F10 PSMA2 CD2BP2 RCN1 MYL12B COL5A1 CTSB BIN2 CCT5 NUTF2 SLC26A3 XIRP2 ITPR3 HSPA1B RGN TUBB4A CENPF POLR3B C7 ANKRD31 PIEZO1 CCNA2 TASOR NEK3 SHANK1 LCNL1 ITPR1 SP7 CCDC122 DZANK1 RPL30 FBN2 PCLO CTSZ PRAME CAV1 HUWE1 RPL14 PGK1 NEFH ABCA13 MTHFD2 ASNS CEP164 EFEMP1 ZNF518B COTL1 ZNF879 DCN FLNA DNMT1 PGAM2 ABCA2 GFPT2 WDR87 FABP1 MYL6 SERPINF2 MIS18BP1 FHL1 ACTR3 CWC25 OGDH ENO1 PCOLCE CFAP100 DHX8 COL1A2 CHIA SRGN SYNE1 RPL6 RPS17 BNC1 MLEC FGB CCDC146 POLQ VASN SERPINE2 PGM1 ILK DSTN PADI1 SYMPK XRCC3 RTN4 ABCA10 F5 PRDX3 TUBB6 HSPE1 RAB15 ST8SIA2 CHI3L1 PSMB3 C9 EPB41L1 GABPB2 EXD1 HP WWC1 MSN WASHC4 ME2 SH3BGRL3 BGN SOD1 APOB PRG4 FHAD1 PXDN METTL24 C5 WNK4 QSOX1 ZFAT CWF19L2 NPC2 TXNRD1 PRDX2 AOC3 UPF2 PRDX1 CCN2 UGDH IGFBP4 CPN1 RAB1B PDE6C MVP RAB40C HMGN1 LONP2 RPS5 PSMB1 ATIC SERPING1 RAD54L ESX1 SLC15A2 APAF1 EXT1 ACTA1 SERPINA7 CST8 CFAP46 STAT3 RBP4 SLC39A11 YWHAH CNTN1 UGP2 SERPINE3 MYL1 ITPR2 DPYS LTF YWHAG PRKCSH LAMA5 VPS11 NBEA CPB2 HAPLN3 KBTBD11 CFAP74 HSPD1 TXNDC5 RAP1B AHNAK ACTB TUBB1 POLI DNAJC27 TIMP2 SLC12A6 YWHAQ SMYD2 KRT10 LUM DSP PHC1 UPF3A HBD KRT84 WHR1 CAT KRABD3 PSMD3 LRP2 ACTN1 APOM TRIOBP TRAP1 AP2A2 GPR26 UTP6 BTBD6 NID1 CKM RAB33B PSMB2 ANXA8L1 TGIF2 COL6A2 SERPIND1 MTA1 FLNB PTBP1 ARF3 NDEL1 PZP KIAA1586 GAPDHS SSC5D CALM1 GRAMD1C WDR1 PC APP REV1 CAPSL AMDHD1 ARPC1A AKR1A1 PSAP CFL1 ULK2 LAMB1 CEND1 CNKSR3 CBR1 PSMA5 GUCY1A2 FH FBN1 MMP2 CCT8 DROSHA PPARD INPP5D MYH15 RNF40 PLG MYH14 PPP2R1B MOCS3 PEPD RAB44 ETNPPL VCP SERPINH1 MRPL21 CFHR5 THBS1 CPS1 ZNF670 RYR2 NSFL1C RPS3A CSPP1 PLD5 HMCN1 LPCAT1 SEMA7A KIAA1671 ALB LAMA4 SCYL2 NME2 PML KIF6 HNRNPLL CHD5 SPAG7 IFT172 PRPF8 PLXNA2 HAPLN1 COPG2 CDH11 SCN11A FHOD3 PKM EDIL3 SCN1B LEPR HSPA13 TMEM151B OLFML3 STIP1 NEFL H1-8 GBP2 FTH1 LCP1 DPYSL2 PDCD6IP ACAN DNAH12 APOA1 PHGDH CCDC88C HS3ST6 DES SDCBP PGD MT1E CFLAR THBS2 PYGM PPIB F2 NME1 ACLY PPP1R16A ATP5F1B CLTC H1-5 TACC1 CD81 TIMP1 PLEC ARPC3 LOXL2 EEF2 MDH2 NFAT5 KLKB1 PMS1

Column: 40164_2024_526_MOESM5_ESM.xls-RM_EV_vs_DM_EV-Unnamed_4
Genes (113): CALM1 RPLP2 SLC2A1 ACSL5 H2AX PGAM1 EIF3B PRDX2 ANP32A SERPINB6 EEF1D NME2 NACA HNRNPA2B1 TPM3 CUTA UBA1 SET H1-2 CALR HMGB1 PTBP1 SNU13 ACTG1 PRDX5 COL16A1 EIF5AL1 NDUFS2 AKR1C3 HNRNPM LMNA H2AZ1 TMSB10 TPM1 ECHS1 PA2G4 MYL12A ALDH3B1 MYL12B TPI1 HNRNPUL2 TAGLN2 SHMT2 PGAM4 H2AZ2 EIF6 AKR1B15 ERP29 KRT18 EIF5A THOC2 NPEPPS PARK7 HNRNPF EPCAM STIP1 NPM1 NUTF2 COX5A HNRNPDL ENO1 PDIA3 OCIAD1 SRP14 CNDP2 PCNA EIF5A2 SYNCRIP MDH2 SAR1A PTMA GPI MATR3 H2AC25 PGK1 PRMT1 HSPD1 USP14 CSTB ALDH3A1 MYL9 PTBP3 HNRNPH1 TOMM22 CSE1L PDIA6 COX4I1 NME1 HSPA9 H2AC7 ALDOA PPA1 ALDH3B2 AKR1B10 TPM2 HNRNPD FAM3D CISD2 RPL23A ACAA2 GRPEL1 U2AF2 PGD SFN AARS1 GC PPA2 PAICS H1-4 ADH5 HNRNPR P4HB ILF3

Column: 40164_2024_526_MOESM5_ESM.xls-RM_CTRL_vs_DM_CTRL-Unnamed_4
Genes (163): ASPH TFRC ARPC5L EEF1D EIF2S3 RPL5 UGT1A10 UBE2N SHMT2 NDUFB9 CMPK1 PCNA ITGA5 PPA1 PEBP1 HNRNPM PRMT1 IGF2BP3 CSE1L TPM3 NPEPPS AHSG PSMA7 SLC5A1 CS SERPINB1 CALR PSMD7 ECHS1 AGRN NME1 NDUFA5 OCIAD2 YWHAE PSAP RUVBL1 EIF6 LGALS3BP HMGB1 CLIC4 PLA2G2A PGLS RSL1D1 TPI1 UBA2 SRP9 EPRS1 DEK CKB P4HB DDX21 SRPX PTBP1 HYOU1 COL4A3 FASN ECI1 KRT18 ATIC PYCR1 SRSF2 XRCC5 NDUFS1 ERMP1 EEF1B2 TKT ITIH1 COL4A6 PDIA6 CD63 C8G RCC1 RPLP2 GFPT1 LAMB2 NUCLEOLIN NME2 TAGLN2 SFPQ CNN2 ALDH1A1 SNAP23 QPCT ITGB4 HSPA9 RPL24 PSMA3 SPTBN1 ATP1B1 TCP1 MYL12B VCP VWF ZYX COL4A1 ERH SDHA SUCLG2 ACADVL PDIA3 FLNB PTMA COL4A2 HTRA1 ANPEP CSTB PABPC1 TNPO1 CALM1 MUC13 SND1 DDX6 U2AF2 HSD17B4 NID2 HDGF RPS25 HSPA5 GNB4 STMN1 STIP1 EHD2 PPIB MCAM HADH HPRT1 DDX17 NDUFV2 NACA RAB1B EHD4 SSR4 H1-4 ARHGDIA PDIA4 IARS1 ALDOC GCSH HSPA1B ENO1 TARS1 TSPAN8 NDRG1 LAMB1 PSMC6 ATP5F1B RHOC LMNA UFL1 SET MYH14 PRKG1 CTNNA1 COX4I1 HNRNPA2B1 ACTG1 SUPT5H MGST1 RALYL AIFM1 FH ILF3 RPLP1

Column: 40164_2024_526_MOESM5_ESM.xls-Selected_Up-reg_RM-EV_RM-CTRL-Gene_Symbol
Genes (187): SSR4 SPTBN1 RPL5 TARS1 SFN OCIAD1 H2AZ2 ATP5F1B UGT1A10 NPM1 ALDH3B2 ITIH1 TCP1 EIF5A PTBP3 ADH5 SERPINB6 YWHAE HTRA1 ERMP1 NDUFB9 KRT18 GFPT1 LMNA C8G RHOC GCSH RUVBL1 CUTA RAB1B AKR1C3 RCC1 FASN PGLS PRDX5 PGD TPM2 MDH2 SRP9 VCP PEBP1 CNN2 EIF5A2 HNRNPF EPCAM EIF3B PGK1 MATR3 H2AC7 IARS1 H2AZ1 RPLP1 LAMB1 GNB4 TNPO1 CISD2 PABPC1 ALDOA MCAM SYNCRIP RPL23A AKR1B15 NDRG1 ANPEP EIF5AL1 SNU13 ATIC RPL24 ERH EHD2 AARS1 EPRS1 PRDX2 SRP14 PSMC6 DEK GC NDUFS1 CS TOMM22 HSD17B4 XRCC5 FH AIFM1 MYL12A ATP1B1 EHD4 UBE2N DDX17 PAICS CLIC4 ERP29 SLC2A1 ALDH3B1 CNDP2 ALDH1A1 ECI1 ECHS1 NDUFS2 ASPH ACADVL DDX21 TKT HSPA1B PSMD7 HSPA5 NDUFV2 HNRNPH1 DDX6 RPS25 ITGA5 AGRN COX4I1 GPI PYCR1 HPRT1 STMN1 H2AX ITGB4 NUCLEOLIN IGF2BP3 ACAA2 FLNB MYL9 MGST1 ACTG1 EEF1B2 PSAP CTNNA1 ACSL5 SUCLG2 EIF2S3 CMPK1 HNRNPR HNRNPDL SNAP23 GRPEL1 H1-2 ANP32A PRKG1 SUPT5H HADH ALDH3A1 PDIA4 QPCT RPLP2 PSMA7 LGALS3BP ARPC5L PPIB NID2 OCIAD2 UBA2 MYH14 NUTF2 TMSB10 TPM1 SRSF2 ARHGDIA ALDOC SND1 PGAM1 SERPINB1 AHSG HNRNPM H2AC25 PPA2 HNRNPUL2 SFPQ HDGF PARK7 UFL1 RALYL HNRNPD THOC2 MUC13 COX5A PA2G4 UBA1 NPEPPS SDHA CKB USP14 NDUFA5 PGAM4 AKR1B10 RSL1D1

Column: 40164_2024_526_MOESM5_ESM.xls-Selected_Down-reg_RM-EV_-CTRL-Gene_Symbol
Genes (16): CD63 SRPX LAMB2 COL4A1 PSMA3 FAM3D ZYX PLA2G2A TSPAN8 VWF SLC5A1 COL16A1 SAR1A COL4A6 COL4A2 COL4A3

Column: 40164_2024_526_MOESM6_ESM.xls-RM_CTRL_Surnatants-Unnamed_5
Genes (934): ERP29 EIF6 VCAN RAB43 EIF4H ACSL1 IGSF10 TPM2 PHLDB2 ACTR2 ANKRD30B LASP1 NLRP1 IRF2BPL RPS9 ABCC11 ATP5F1A AKR1A1 IFT88 BNC2 RANBP1 HMGB1 GFPT2 TFG ACTN4 ANKRD62 BLVRB CRTAP MFGE8 FBLN5 PRDX6 DRC4 EIF4A2 DPYSL3 KRT73 FILIP1 ATP1A1 RAB11A RPN2 TIMP1 ITIH1 PARK7 SYMPK CD5L SPOCD1 IGHMBP2 IGF2R VNN2 ATP1A2 TOP2A MPO RPL4 MFAP4 PDE5A EPPK1 DYNC1H1 PPL PRELP CAPZA1 ITIH3 LGALS3 EPCAM SEPTIN7 SPG11 MIS18BP1 TNC PSMA3 BCAM TPI1 PCDH1 EEF1D FGA MCAM TUBA4A TTR EEF1G THBS4 MFAP2 WDFY3 SCYL2 IFI44L SPTBN1 SOWAHB TUBA1A RNF40 VTN FBN1 ANKRD36C FN1 CNTN3 NUCLEOLIN S100A11 KRT80 GSTO1 FABP1 TSHZ3 JAK2 SH2B3 SHBG RPGRIP1L MYO1C RAB8A ZHX1 S1PR1 BORCS6 SSH2 HNRNPD LTBP1 MLLT6 AKR1C3 CPT2 HSPA6 ALDOC API5 PZP ARR3 GPRC5A TMSB4X PROCR CD9 MYOD1 TFPI2 YWHAQ FAM110D NUDC QSOX1 NDEL1 IMMT MACROD1 CFAP100 EXD1 IDH1 CYRIB RPLP0 EIF2S1 MUC5AC CAVIN1 RPL28 DYNLL2 LPP PRIM2 HSPA4 PIEZO2 PCDH7 TLN2 LIMS1 WDR45 P4HB SLC15A2 KIF4A COL4A5 ADAM29 AHCY HSPA8 AHNAK TMSB10 HSPB6 PSMA4 CHD2 ANXA11 COL6A2 N4BP2L2 MED12L PSAT1 ANXA3 SEPTIN2 PGAM1 RPL12 MMP2 RAC3 PPP2R1A LAMA5 ELOVL2 S100A6 CD55 TRIOBP LDHA TNXB ITIH2 PLS3 DROSHA HGF SDCBP2 UBL4B MT-CO2 FHL2 SSBP1 PPIB HDGF HMCN1 RPL29 FSD1 CLSTN1 ROCK1 SP7 RPS16 RPL18 CSRP1 SNRPG PSME1 TCF3 STAM2 GDI1 RCN3 BAG2 IDH2 PSMA6 KIAA1671 PLG XRCC6 CCDC18 RAB23 DTX3L TSPAN8 COL6A3 EVI5L CRYAB NPC2 GOT2 NFIL3 H3-7 F11R ZNF587B ABHD12B CCDC102A UBE2V1 FRMD6 KANK2 TES H1-0 MYH8 GARS1 DES MAGEB2 C9 H2AC20 SFN ST3GAL2 PDIA6 PCDH9 METAP2 POTEE LAMB2 LAMP2 SACS UPF2 CAV1 LAMB1 CALR DCDC1 ARF3 ADAMDEC1 PRPH FHAD1 ACADM PLTP TARBP1 MARCKS CLIC4 H2BC1 NID1 NPEPPS LDHB LUC7L2 KAT2B UBE2NL BSN MACF1 ACAD8 ETNPPL ASXL3 H1-8 PAICS PIP5K1B RPL6 KRT78 TPM3 UBAC2 HSPG2 CORO1C SORD YWHAE APOM C4A PLEC FHDC1 RACK1 RGN GSTO2 FURIN CCT3 CES4A HNRNPAB SERPINE2 PSMB2 CD81 GPI AXIN1 ABI3BP NME2 SSX2IP PCDHGA10 CDH2 NUMA1 HNF1B MYH4 PTBP1 BCAP31 MUC1 ANXA1 GAPDH BSG AK2 FLNC PROB1 CFAP46 HLTF LCN2 CDH1 ACTR3 APOH TUBA3C STAG3 EPX BGN PPP1R3A ACTA2 TNFRSF12A VIM SERPINH1 RPN1 TUBB ARPC3 NONO PEBP1 NEFH SERPIND1 TUBAL3 HSPA5 ACTN3 PROS1 SERPINA1 MFAP5 AGRN FREM1 ALDH16A1 ZNF354A ABCB8 PLEKHS1 HPX PHB2 LPL OLFML3 POSTN LGALS1 CENPF PTK7 EEF1A1 TIMP2 PSMA2 KLK6 HNRNPC PGK1 RECQL4 CD44 CCDC191 TRAPPC9 HSPD1 NEB CFL1 GPX3 MYL12B APCS PSMB1 TUBB4B MUC13 ENO2 EWSR1 LIG4 IFT122 AMBP SDHA U2AF2 TDRD5 TERT DPYSL2 PSMB3 CTTNBP2NL GNB1 DPYD MYLK CNN1 ERCC4 P3H1 PARVA FBN2 CAPZB SEPTIN6 FBLN1 COTL1 COL6A1 MAP7D3 PYGM KRT4 SPINK1 ANXA2 DSTN RNASEH2B PDIA5 TK2 IGFBP4 CLTRN ZW10 SOD3 SIRAL2 HSD17B10 NIN MTAP UFM1 RPS3 ST8SIA2 HERC1 SPINT1 C9orf43 GSS VAT1 MYL9 RPTOR RHOBTB3 SNRPD2 PCBP1 GRN UNC13C HSP90B1 CMA1 EIF3J VPS35 SNX17 FERMT2 KLK10 TSPAN1 NLGN2 NNMT CBX2 ZNF536 WDR1 ZNF608 ABCA10 DSP LAMA4 KIF5C CALM1 COMP RPS23 ANXA8L1 CAMK2D H1-5 IGFBP6 S100A4 CLTC MYH13 IGLL5 FHOD1 ABRACL DST HNRNPF MT1E MYH9 CAPG SERPINF1 PDIA4 MYH10 COL16A1 ANP32A ATP5F1B TRMU NUP93 LIN37 LUM F11 IGFBP2 ANKRD26 APOE NEFL TEX10 UQCRC1 CLDN6 MUC2 TRAK1 RAD51AP1 SORBS1 DPM1 CSTB PGD VWA1 APP PCDHGB4 CFH SET RAB1A KLK11 RPL17 RUBCN ABCD1 AFP EPRS1 MYL6 APOA1 TSSK4 GNB2 CAP1 HNRNPA2B1 HSPA1L PSAP RPL19 MDH2 CNTRL CUTA KAT6A SULT1C4 RNASE3 PLA2G2A HOXD10 BKGD VWF COL4A2 CALD1 LONRF3 MIF TIMM23 KRT18 ERH VCP XRCC5 COL4A1 SMTN RAB2A MAN1A2 ATP12A BAIAP2L1 IL1RAP ACTN1 ESYT2 OLFML2B MDK LGALS4 FGF18 EFEMP1 H2BC18 GRIA2 SGCD HBE1 SPTBN4 PSMA7 NCAM1 HMGN2 AFM KIAA1586 PDCD6IP ITGB1 COL14A1 EEF1B2 ASAH1 CPS1 METTL17 SMCHD1 APOB GGCT EZR RPS20 TOGARAM1 CLU PAPPA2 MYH14 PSMF1 SLC22A8 TGM7 SDC1 TUBB6 DKK3 CLIC1 CARD14 TPM4 SPARC SNCG RNASET2 TPD52 CHD5 MYH3 TLN1 EVI5 RAB10 RPS28 HNRNPU TGFBI ADAM12 SUPT5H DCN COL4A3 ATP2A2 AKR1B10 ATP2A3 TRPC6 SDCBP SHROOM2 CPB2 AOC3 CA12 RAP1B ACTBL2 S100P GBP1 PTTG1IP FBLN2 FGG ASS1 ITIH4 AGL SLC26A3 TNS1 TALDO1 RSF1 TRIP11 RAB39B ILK HNRNPDL MAP3K10 LONP2 MYH11 SETSIP VDAC3 ANP32B F2 WARS1 PFN1 GRB7 VASN H2BK1 RAB37 SBSPON VNN1 MBTPS1 ATP5PB EMILIN1 CNDP2 INA FLNA LAMC1 SDC4 SPTAN1 NPM1 MYPN C3 ANK3 ENO1 FLNB HNRNPA1 CLEC3B CTSB GOLGA6L22 PRKCSH PA2G4 NID2 GOLM1 CFI S100A9 PLCB4 LGALS3BP RAB14 RAB40C S100A8 PRDX3 CTAGE8 POLR3D PDLIM7 PIF1 PPWD1 CLIP2 CELSR1 PDIA3 EEF2 FCGBP HP ANXA4 HK1 CCDC158 ZNF518B ATP1A3 JUP PALLD TKT PDLIM3 DNPEP INTS6 PRKCZ DYNLL1 COL3A1 FEN1 IQGAP1 UBE2N CCT5 MT1X QPCT ZNF365 VDAC1 DMBT1 CD82 CDH23 ATP2B4 TSPYL2 HNRNPK SNRPD3 CFAP74 BRD9 ZNF34 CDC37 ARCN1 PCDHGB5 TINAGL1 CHSY1 HGFAC PKD1 MVP APOC3 HEXB RPLP1 ARFIP1 BLTP3A NME1 HSPB1 CRABP2 SERPING1 HTRA1 MYH7 NT5E UBE2L5 CFHR1 MRE11 CCT6A GDF15 UTRN SEPTIN8 DNAH8 BBS1 KIF5B BCL9L GC GNG12 PPP1R7 MET PSMA5 AOX1 RAB3C MYH1 SMC1A RPS4X VCL ZNF622 FTO AGR2 PPA1 KRT72 CFHR5 YWHAZ CAMK2G RSU1 HSP90AB1 KIAA0408 EFEMP2 YWHAG PRDX2 KCNB1 ALDOA ECH1 WNK4 BNIP1 HSPE1 GLO1 TPT1 TPPP3 TUFM HMGN1 F5 PKM RAN PLK2 COL1A2 CCL27 SYNCRIP MDH1 MUC5B AKR1C2 KBTBD11 TGM2 MYH7B RPS12 TRIO UBE2D3 KIAA1217 ALDH2 CTSZ ALDH1A1 HLA-A STIP1 YWHAB GLUD1 BANF1 YBX1 RGS6 CDC42 MGA PPARD SLMAP HOXB13 HDAC7 CKB TPM1 SLC25A32 CCDC122 EFNB1 HSPA9 THBS1 KRT13 TAGLN CST3 RPLP2 CP EGLN3 RAB39A FSIP2 FMOD SRP9 ARID4A FKBP1A CPA3 ARFGEF2 ELMOD1 CPE ERLIN2 SYNE1 GTF2IRD2B ERLIN1 A2M AZGP1 ANKS1B TLE1 PCLO HADHA GFAP AP1M2 COL12A1 ARF4 H1-4 TWF2 NDUFV2 ECM1 GNB3 KIF5A FHL1 TXNDC5 FGB ATAD5 RAB13 HSP90AA1 C7 PBK MOCS3 H1-3 ILF3 FAM81B CCDC144A STIL GSX2 LCP1 GOT1 C4BPA SERPINB1 PSMB5 DDAH1 MAMDC2 COL18A1 PIWIL3 CCDC88C NBEA FABP5 ZYX OTUB2 RPSA TGIF2 MAVS COPS7B ENO3 SERPINA7 LMNA PYGB DBI TAGLN2 H2AX S100A1 REV1 AHSG MSN XIRP2 DLAT ARHGDIA DSPP GDI2 ELAPOR2 PSMC6 CHIA NDUFB5 RNH1 CYP27A1 CYP21A2 HS3ST5 HSPA1B PDCD11 DOK4 RAB8B NDUFA10 S100A13 SPTBN5 ANXA6 OGN COL15A1 SH3BGRL3 LBP S100A10 ZNF749 TXNRD1 SERPINF2 PTGES3 MARCKSL1 EHD2

Column: 40164_2024_526_MOESM6_ESM.xls-RM_EV_Surnatants-Unnamed_5
Genes (993): PDLIM3 UTP20 FABP1 CP CBX5 EEF1G GNG12 TNS1 H1-8 FBLN1 RPL4 LDHC NT5E PLS3 MUC2 ATP2A2 ACADM CRYZ ANXA8L1 EIF4H ANP32A EEF2 KIAA1217 DKK3 AFM ECH1 FERMT2 PSMA7 NID2 AGL FEN1 OLFML2B NIN EFNB1 HDGF DROSHA CA12 LRRC53 C4BPA HNRNPD ANKRD17 PSMB3 GPRC5A RBM26 AMBP KPNB1 TUBA3C TIMP1 SPARC TXNRD1 PKM RAB8B IGFBP2 NIBAN2 DCN AMDHD1 VPS35 MUC5B F11 TALDO1 GRIA2 CPA3 LAMA4 AKR1A1 CA9 ERP29 LRG1 HSPA1B VDAC1 CRABP1 GTF2I IDH2 TTC39C MPO RTN4 RPS10 KRT4 CDC37 EEF1A2 PTX3 PSIP1 CCT3 PTBP1 LMNB1 CAPZB RPL6 PIK3R2 RPS9 ARCN1 HNRNPAB SUPT5H CD81 EXD3 SRP9 MAN2B1 RACK1 DHRS1 OLFML3 C9orf43 MARCKS DLAT TUBB6 MT1X CALU MDK TXNDC5 TRAPPC9 MT-CO2 CCT5 CCT4 ENO2 ITGB1 THBS4 NUP42 HNRNPH3 LGALS4 LPP AZGP1 CALM1 SYNCRIP PML HAPLN1 NEFL PSAT1 BSN DDX17 PTMA G6PD MCAM EFEMP1 CLTRN ABI3BP CCDC30 PCDHGA8 PRAME HMGN1 KIF5B RAB2A UBL4B LRRC9 LMNA HSPH1 HSPA5 CRYBG3 IGF2R TSPYL2 PSMB1 SERPINE1 WWC3 TGIF2 HDAC7 LPL MLLT6 COTL1 PALLD RPS21 PRPH RBMX TWF2 RAN SERBP1 RPS12 LDHA CFAP100 ANKS1B COL12A1 UBE2V2 EFCC1 SPG11 SH3TC2 SNRPD2 POSTN RB1CC1 TUFM KIF7 UPF2 TUBB2A TLE1 SDCBP2 GRB7 CFAP74 PTPRF DSPP CCT6A CTSZ VDAC2 RPL29 MTAP PDLIM7 SHBG LUC7L2 DDX39A ESYT2 HPX CCDC122 SORCS2 HMGN2 MYL6 TMSB4X PRDX2 HNRNPCL2 COL6A2 ANKRD35 TK2 TNXB HSP90B1 NDRG1 S100P VASN CCDC158 KLK10 ATP5F1B CFHR1 ACTN2 RRBP1 BCAP31 ITIH1 SERPINB1 CLEC3B AKR1C3 CUL5 MDH2 TPPP3 CSRP1 HNRNPU PIP5K1B CYP27A1 EMILIN1 RPLP2 FSTL1 PIF1 COL14A1 UBE2NL H2AX YWHAE EEF1D MAMDC2 TRAP1 SSX2IP YWHAG APOE LAMA5 TAGLN2 MAVS MACF1 PCBP1 SMCHD1 SLC26A3 ARFIP1 EVI5L TXNDC17 SPTAN1 PARK7 GSTM5 FBN2 ENO1 BBS1 PTK7 H1-3 ELAPOR2 SLMAP ACTA1 COL18A1 CPN1 EIF3J HTRA1 RPS16 MYLK PPARD TPD52L2 HNRNPH1 PGD CAPNS1 SORD MFAP5 MOCS3 RECQL4 RAB37 FH ARF5 PA2G4 ATP5F1A SUCLG1 CFL1 DMBT1 EHD2 SBSPON MAGEB2 ERCC4 ALDH2 ATP2B4 LUM ZFAT PGK1 HNRNPR BKGD PHB2 S100A13 CHD4 ASS1 LDHB CAP1 NUCLEOLIN RCN1 CEP135 CDC42 AK2 AFP PSME3 H2BC18 EPCAM CFH PSMA2 PBK TLN1 CNTRL ANKRD11 DSTN DPM1 VNN2 THBS1 ALDOA CAV1 ITPR1 RSF1 COL16A1 NFIL3 ATIC P3H1 PRDX5 ANXA2 FLNA ACAN RPL13 HGF PFN1 CLU HP NME1 CKAP4 SDC4 MVP TES CD63 MYL12B PSME1 TUBA4B PSMA3 RPLP0 STAM2 NEB HNRNPA2B1 RNASE3 RPS17 SOD3 ARFGEF2 CPT2 QPCT RPS28 QSOX1 VNN1 ANK3 INA KIF5C CHD2 PRKCSH TACC1 UBAC2 ZPLD1 TPM3 LAMB1 DRC4 SLC1A5 CFAP46 XIRP2 NID1 MAP3K10 HNRNPF PPIB KLK6 AOX1 MACROD1 TUBB4B CLSTN1 COL15A1 TFG COL2A1 RPS3A PCLO TOPAZ1 SAMD5 PYGB ANXA1 ABCA10 MYH3 CARD11 DPYD NNMT PPA1 GJA8 EWSR1 BANF1 LRRIQ1 FAM81B C7 H1-4 BCAM HSPD1 IDH1 ADH1C MGAT4B ALDH1L1 SAMHD1 FHL1 H1-5 MYOD1 MKS1 DDT LAMC1 NPM1 PPP6R2 SNCG BCL9L TRIOBP CALD1 SP7 CNTN1 POTEJ TRMU RHOBTB3 WARS1 FGB CFHR5 PCOLCE FILIP1 AKR1C2 MGA ACO2 MYH7B CTTNBP2NL RAB40C GPX3 PIEZO1 CLIC1 IQGAP1 CCT2 KLHL8 RPL7 ITPR3 GFAP ARF3 CST3 TPI1 PDIA3 YWHAZ AGR2 RAB8A ATP2A3 HNRNPC NDEL1 RAB10 CKB NBEA API5 SLC12A6 RAB39A CHD3 ABHD12B HNRNPL RNASEH2B MIS18BP1 DPYSL2 ANAPC2 KIAA1586 COL6A1 FBN1 C9 GIT2 MSN PSMF1 NLRP1 GSTO2 NDUFV2 CAPZA2 DEF6 OTUB2 TSHZ3 RPL19 RAB39B YWHAB HSPA4 PMP2 EIF5A CCDC18 ZNF34 THSD4 ATP11B RPL12 PRDX3 SMTN STIP1 CLTC EPPK1 CPS1 COL5A2 GOLM1 MFGE8 TLN2 AKR1B10 APP SDCBP SPTBN1 S100A4 UBE2N HSPA8 LMNB2 MT1E ERBIN COL1A2 RMDN3 TINAGL1 GARS1 APLP2 SERPINH1 C4A SLC22A8 MYH4 HSPA1L GTF2IRD2B TSSK4 FASN ZNF365 GC WASF1 MRPL21 LTBP1 GNB2 S1PR1 DDX6 PDIA6 CPSF6 MMP7 COL4A2 HGFAC ACTN1 DNAH8 APOC3 NUMA1 CAPG C3 CKAP2 LAMB2 HSP90AA1 HTR7 EZR PSMA4 AZU1 ATP5PB MYH1 PKD1L1 MYH10 KBTBD11 CD82 SERPINA1 ACSL1 KRT73 TG ADAM29 SEMA4B COMP PRDX6 SERPIND1 MYH14 BRD9 ARHGDIA LCN2 RCN3 RPP30 CUTA VCP KRT18 UTRN IGLL5 ST13 CES4A TPD52 RAB1A IGHMBP2 TNFRSF12A SYNE1 FKBP1A CANX PPP1R7 CYRIB CDH1 NDUFA10 TUBB ADH1A HSP90AB1 JPH4 CD44 EIF6 WDR26 RAB13 SEPTIN11 VCL AHNAK SERPINA7 LGALS3BP ZNF548 APOA1 ACTN4 PSAP ANXA4 MDH1 FTH1 FHL2 DTX3L F5 RAD51AP1 CRYAB XRCC5 CHIA H3-7 SEPTIN7 KLF11 MFAP2 TARBP1 KATNAL2 ATP1A2 FGG VTN UQCRC1 WDR87 TUBA4A RSU1 PSMA5 BCKDHA EEF1B2 SFN PSMA1 F11R FLNC OTUB1 ANXA6 PPL SSBP1 PAPPA2 FTO CNBP SDC1 LGALS3 UBE2L5 ABCC11 TMPO SNRPD3 MET H2AC20 FCGBP LAMP2 ACTR2 POLR3D FUT4 CORO1C UBA1 GNB1 TNC SPTBN5 PLD5 SERPINE2 PDIA4 CELSR1 ELMOD1 PCDHGB5 BPTF SMCO3 MYH9 CAMK2D PEBP1 DCDC1 NPC2 PAICS ACOD1 SSB ACTG2 RPS20 RNH1 COL4A5 ILF3 CLTA RANBP1 ATP1A1 XRCC6 LASP1 ADAMDEC1 TPM1 SET HSPE1 CRABP2 TDRD5 FBLN5 S100A9 GOT2 APCS RPN1 KANK2 YBX1 SOWAHB TPM2 SH3BGRL3 AGRN ALDH1A1 CCDC88C CFI HLTF EEF1A1 ILF2 SLC15A2 GLO1 PLA2G2A U2AF2 RPL35 UBE2V1 CPE DOT1L GLUD1 DOCK5 COL4A3 PSMA6 PRELP SH2B3 HSPG2 NEFM DNAH14 ARPC3 SEPTIN2 TBC1D1 HBZ TGM2 AK9 TSPAN1 APOM ITIH4 VCAN UGDH CLEC1B CUX2 CXCL14 SORBS1 RNASET2 ATP1A3 CNN1 TOP2A NUTF2 KIAA0408 SERPING1 HNRNPK ACTN3 TPT1 MARCKSL1 ZNF518B CMA1 NEFH CEP250 LMCD1 MMP3 BAG2 SEMA6D S100A6 RAB11A LCP1 HNRNPA1 RAB23 EFEMP2 APOH WDR72 KRT78 ERH HSPB6 TIMM23 SNRPE METTL17 ANXA11 FSIP2 FLNB ZNF536 NUDC SLC25A20 HOXB13 SERPINF1 IFI44L PLTP COL4A6 CEMIP2 MUC1 TRPC6 RPSA RPL28 YWHAH IMMT AHSG LGALS1 ANKRD36C TKT ITIH3 FBLN2 TMSB10 PROCR ITPR2 SPAG7 APMAP GSS CD5L CNTN3 ASXL3 TGFBI TRIO RAC3 SUCO ECI1 HBD COL3A1 NLGN2 F2 WNK4 FDPS SCYL2 TAGLN INTS11 TTR S100A1 EGLN3 ALDOC ST8SIA2 HMCN1 SEPTIN6 PSMB2 MUC5AC DBI MYH8 DES S100A10 IGFBP4 CHD5 GDF15 RASGRP2 EDIL3 TUBAL3 PYGM SS18L2 ZNF879 SERPINF2 HINT1 WDR1 RPS4X SULT1C4 SH2D4B CARD14 ITIH2 MFAP4 CSTB STAG3 KIAA1671 PLG YWHAQ BLTP3A SEPTIN8 FREM1 S100A8 IL1RAP PIWIL3 A2M JUP DSP GRIA1 PPP2R2B OGN PROB1 PNP RAP1B KRT72 EVI5 CALR HNRNPDL ETFA TSPAN8 HMGA1 KCNB1 OCA2 CAMK2G RPS3 GAPDH KIF6 DDX5 PARVA PZP EXD1 SPINK1 PDE5A PDIA5 ZBED8 PSMB6 FURIN PCDH1 MMP2 COL6A3 FN1 VIM HBE1 AOC3 FKBP15 NME2 ETNPPL HSPA9 GFPT2 HADHA APOB TAF15 DPYSL3 GDI2 PCBP3 MTMR14 VAT1 HMGB1 FAM3C LTBP4 GDI1 AHCY CD9 MAP7D3 MIF AMOTL1 STMN1 PPP1R3A DST SCN11A N4BP2L2 SPINT1 P4HB ZW10 EIF4A1 LTBP2 DCAF4L2 KLK11 ACTR3 CD109 MYH11 IGFBP6 PGAM1 RGN BGN HSPB1 UTP18 SLC25A5 KAT6A GBP2 PAH RAB14 ZNF865 MYH6 TIMP2 RAB15 GPT COL4A1 VWA1 TRAK1 PRIM2 CNDP2 FGA C16orf96 GPI SNAI3 S100A11 EXOC6B NPEPPS CPB2 CAVIN1 LONP2 CENPF PARP14 SH3BP2 TPM4 RPS14 UFM1 VWF BNIP3L RPLP1 ILK TUBA1C BAIAP2L1 PTGES3 PLEC RPL18

Column: 40164_2024_526_MOESM6_ESM.xls-RM_EV_vs_RM_CTRL_SN-Unnamed_3
Genes (46): FASN N4BP2 CFHR5 TUBA4A AK2 H1-5 ACAN PTMS RPS14 F5 CCT4 H1-0 ANXA2 CCT2 IL1RAP TUBA1A C7 CGAS NPM1 RTN4 GRN FSTL1 EDIL3 CCT6A CLTA TG PPIE BASP1 RPS3A HMGA1 LMNB1 RCN3 HNRNPR ARPC2 ABCA2 PCOLCE COL1A2 THBS1 FTH1 A2M APOB ERP29 MMP2 SPARC C3 CALU
